Gene lists read by software from the paper's tables and supplementary files (Rummagene). Names were converted to human gene symbols, whatever the organism studied; row order is not kept.

Genes (2188): AAK1, AAMDC, AARS1, AASDHPPT, ABCB1, ABCC1, ABCE1, ABCF1, ABCF2, ABHD10, ABHD14B, ABI1, ABI2, ABL1, ABL2, ABR, ACACA, ACAT1, ACAT2, ACBD3, ACE, ACLY, ACO1, ACO2, ACOT7, ACP1, ACSL3, ACSL4, ACTB, ACTBL2, ACTC1, ACTG1, ACTL6A, ACTN1, ACTN4, ACTR1A, ACTR2, ACTR3, ACVR1, ACYP1, ADAM10, ADAM15, ADAMTS1, ADAP2, ADCY9, ADD1, ADGRE5, ADGRL2, ADH5, ADI1, ADIPOR1, ADISSP, ADK, ADRM1, ADSL, ADSS2, AFDN, AFG2A, AGFG1, AGL, AHCY, AHCYL1, AHCYL2, AHNAK, AHSA1, AIDA, AIF1L, AIMP1, AIMP2, AIP, AK1, AKR1A1, AKR1B1, AKR7A2, AKT1, AKT2, AKT3, ALCAM, ALDH1A2, ALDH7A1, ALDH9A1, ALDOA, ALDOC, ALPG, ALPL, AMOT, AMOTL1, AMZ2, ANK3, ANKFY1, ANKS1A, ANLN, ANO6, ANP32A, ANXA1, ANXA11, ANXA2, ANXA3, ANXA4, ANXA5, ANXA6, ANXA7, AP1B1, AP1G1, AP1M1, AP1S1, AP1S2, AP2A1, AP2A2, AP2B1, AP2M1, AP2S1, AP3M1, AP3S1, APEH, APEX1, API5, APOE, APRT, ARAF, ARAP1, ARAP3, ARCN1, ARF3, ARF4, ARF5, ARF6, ARFGAP2, ARFGAP3, ARFIP1, ARHGAP12, ARHGAP17, ARHGAP28, ARHGAP35, ARHGAP39, ARHGAP5, ARHGDIA, ARHGEF16, ARHGEF2, ARHGEF26, ARHGEF35, ARHGEF40, ARHGEF5, ARIH2, ARL1, ARL13B, ARL2, ARL3, ARL6, ARPC1A, ARPC1B, ARPC2, ARPC3, ARPC4, ARPC5, ARPC5L, ARRDC1, ARVCF, ASAP1, ASAP3, ASNS, ASPSCR1, ATG3, ATG4B, ATG5, ATG7, ATIC, ATOX1, ATP1A1, ATP1A3, ATP1B1, ATP1B3, ATP2B1, ATP2B4, ATP5F1B, ATP6AP2, ATP6V0A1, ATP6V0D1, ATP6V1A, ATP6V1G1, ATP6V1H, ATRN, ATXN10, ATXN2, ATXN2L, AURKA, B3GAT3, B4GAT1, BABAM1, BAG2, BAG3, BAG5, BAG6, BAIAP2, BAIAP2L1, BASP1, BAX, BCAM, BCAR1, BCR, BDH2, BIN1, BLMH, BLOC1S2, BLVRA, BLVRB, BPNT1, BRK1, BROX, BSG, BST2, BTN3A1, BUB3, BZW1, BZW2, C12orf57, C1orf198, C2CD5, C6orf132, C8orf33, CAB39, CACNA2D1, CACNA2D2, CACYBP, CAD, CADM1, CALHM5, CALM3, CALML5, CALR, CAMK2D, CAMK2G, CAND1, CAND2, CANX, CAP1, CAP2, CAPN2, CAPN5, CAPN7, CAPNS1, CAPZA1, CAPZA2, CAPZB, CARHSP1, CARM1, CASK, CASKIN1, CASKIN2, CASP14, CASP3, CBARP, CBFB, CBL, CBLB, CBR1, CBR3, CBS, CBX3, CC2D1A, CC2D1B, CCAR2, CCDC124, CCDC50, CCDC6, CCDC85C, CCM2, CCNB1, CCNB2, CCNY, CCNYL1, CCS, CCT2, CCT3, CCT4, CCT5, CCT6A, CCT7, CCT8, CCZ1B, CD109, CD151, CD276, CD2AP, CD320, CD36, CD44, CD46, CD47, CD55, CD58, CD59, CD63, CD81, CD82, CD9, CD99, CD99L2, CDC37, CDC42, CDC42BPA, CDC42BPB, CDC42SE1, CDC42SE2, CDC50A, CDCA3, CDH1, CDH2, CDK1, CDK16, CDK17, CDK2, CDK4, CDK5, CDK5RAP3, CDKN2A, CDV3, CEP55, CFL1, CFL2, CHMP1A, CHMP1B, CHMP2A, CHMP2B, CHMP3, CHMP4A, CHMP4B, CHMP5, CHMP6, CHORDC1, CIAPIN1, CIB1, CILK1, CIT, CKAP5, CKB, CKS2, CLASP2, CLDN1, CLDN3, CLDN6, CLDND1, CLIC1, CLIC4, CLINT1, CLNS1A, CLSTN1, CLSTN3, CLTA, CLTC, CLU, CLUH, CMAS, CMBL, CMPK1, CMTM6, CNBP, CNDP2, CNKSR3, CNN2, CNN3, CNNM3, CNNM4, CNOT1, CNOT9, CNP, CNTN1, COBL, COPA, COPB1, COPB2, COPE, COPG1, COPG2, COPS2, COPS3, COPS4, COPS5, COPS6, COPS7A, COPS7B, COPZ1, CORO1A, CORO1B, CORO1C, CORO7, COTL1, CPD, CPE, CPM, CPNE1, CPNE2, CPNE3, CPNE6, CPNE8, CPSF3, CPSF6, CPT2, CPXM1, CRABP2, CRIP2, CRK, CRKL, CRYZ, CS, CSDE1, CSE1L, CSK, CSNK1A1, CSNK1D, CSNK1E, CSNK1G1, CSNK1G2, CSNK1G3, CSPG4, CSRP1, CSRP2, CSTB, CSTF2, CSTF3, CTBP1, CTBP2, CTDSP1, CTDSP2, CTDSPL, CTNNA1, CTNNAL1, CTNNB1, CTNND1, CTPS1, CTPS2, CTSD, CTTN, CTTNBP2NL, CUL2, CUL3, CUL4B, CUL5, CXADR, CXCR4, CYFIP1, CYFIP2, CYLD, CYRIA, CYRIB, CYSTM1, DAAM1, DAB2IP, DAG1, DARS1, DAZAP1, DBI, DBN1, DBNL, DCAF7, DCD, DCPH1, DCTN1, DCTN2, DCTPP1, DCXR, DDAH1, DDAH2, DDB1, DDI2, DDT, DDX1, DDX17, DDX19A, DDX39B, DDX3X, DDX5, DDX6, DEF6, DEK, DENND1A, DEPDC7, DFFA, DHX15, DHX16, DHX36, DHX9, DIAPH1, DIAPH2, DIAPH3, DIP2A, DIP2B, DIP2C, DIRAS1, DIS3, DLG1, DLG3, DMD, DNAAF10, DNAAF5, DNAJA1, DNAJA2, DNAJB1, DNAJB4, DNAJB6, DNAJC5, DNAJC7, DNASE1L1, DNM1, DNM1L, DNM2, DNM3, DNPH1, DOCK1, DOCK11, DOCK3, DOCK4, DOCK5, DOCK7, DOCK9, DOK1, DPP4, DPYSL2, DPYSL3, DPYSL5, DRG1, DRG2, DSC2, DSG1, DSG2, DSP, DST, DSTN, DTD1, DTNA, DUSP3, DYNC1H1, DYNC1I2, DYNC1LI1, DYNLL1, DYNLL2, DYNLRB2, DYNLT1, ECPAS, EDC4, EDF1, EDIL3, EDNRB, EEA1, EEF1A1, EEF1B2, EEF1D, EEF1E1, EEF1G, EEF2, EEFSEC, EEPD1, EFHD2, EFL1, EFNB1, EFNB2, EFR3A, EFR3B, EFTUD2, EGFL7, EGFR, EHD1, EHD2, EHD3, EHD4, EIF1, EIF1AX, EIF2A, EIF2B1, EIF2B2, EIF2S1, EIF2S2, EIF2S3, EIF3A, EIF3B, EIF3C, EIF3D, EIF3E, EIF3F, EIF3G, EIF3H, EIF3I, EIF3J, EIF3K, EIF3L, EIF3M, EIF4A1, EIF4A2, EIF4A3, EIF4E, EIF4G1, EIF4G2, EIF4G3, EIF4H, EIF5, EIF5A, EIF5B, EIF6, ELAVL1, ELMO1, ELMO2, ELOB, ELOC, ELP1, ELP3, EMB, EMG1, EML4, ENAH, ENO1, ENO2, ENPP1, ENSA, EPB41, EPB41L1, EPB41L2, EPB41L3, EPB41L4B, EPB41L5, EPCAM, EPHA2, EPHA3, EPHA4, EPHA7, EPHB2, EPHB3, EPHB4, EPN1, EPN2, EPPK1, EPRS1, EPS15, EPS15L1, EPS8, ERBB2, ERBIN, ERC1, ERH, ERRFI1, ESD, ESYT1, ESYT2, ETF1, EVA1B, EWSR1, EXOC1, EXOC2, EXOC3, EXOC4, EXOC5, EXOC6B, EXOC7, EXOC8, EXOSC3, EXOSC4, EXOSC5, EZR, F11R, F2R, FABP5, FAF1, FAHD2A, FAM168A, FAM168B, FAM171A1, FAM171A2, FAM234A, FARP1, FARP2, FARSA, FARSB, FASN, FBN2, FBXL20, FBXO17, FBXO2, FBXO22, FDPS, FEN1, FERMT2, FHL1, FHOD1, FIBP, FKBP1A, FKBP3, FKBP4, FKBP5, FLII, FLNA, FLNB, FLNC, FLOT1, FLOT2, FLVCR1, FMNL2, FMNL3, FN1, FN3KRP, FNBP1L, FNTA, FOLR1, FSCN1, FTH1, FTL, FTO, FTSJ1, FUBP1, FUBP3, FUS, FXR1, FXYD6, FYN, G3BP1, G3BP2, G6PD, GAB1, GAB2, GABARAPL2, GALE, GALK1, GALM, GANAB, GAP43, GAPDH, GAPVD1, GAREM1, GAREM2, GARRE1, GARS1, GART, GAS7, GCA, GCLC, GCN1, GDI1, GDI2, GEMIN5, GET4, GFPT1, GFUS, GGA3, GGCT, GGT1, GIGYF2, GIPC1, GIT1, GJA1, GLA, GLIPR2, GLMN, GLO1, GLOD4, GLRX, GLRX3, GLUL, GMDS, GMFB, GMPPA, GMPPB, GMPS, GNA11, GNA12, GNA13, GNAI1, GNAI2, GNAI3, GNAO1, GNAQ, GNAS, GNAZ, GNB1, GNB1L, GNB2, GNB4, GNE, GNG10, GNG12, GNG2, GNG5, GNG7, GNL1, GNPNAT1, GOLGA7, GOLGA8N, GOLPH3, GORASP2, GOSR1, GOT1, GPC1, GPC4, GPC6, GPD1L, GPI, GPM6A, GPM6B, GPN1, GPRC5B, GPRC5C, GPRIN1, GPS1, GPSM1, GPX4, GRB10, GRB14, GRB2, GRB7, GRHPR, GRK3, GRK5, GRK6, GRWD1, GSK3A, GSK3B, GSN, GSPT1, GSR, GSS, GSTM2, GSTM3, GSTO1, GSTP1, GTF2I, GTPBP1, GTPBP2, GYG1, GYS1, H2BC18, H2BC21, HAGH, HARS1, HAT1, HBB, HBS1L, HCFC1, HDAC1, HDAC2, HDDC2, HDLBP, HEBP1, HEBP2, HECTD1, HGS, HIF1AN, HIKESHI, HINT1, HINT3, HIP1, HIP1R, HK1, HLA-A, HLA-B, HLA-C, HLA-DPA1, HLA-DPB1, HLA-F, HMGCS1, HNRNPA1, HNRNPA2B1, HNRNPA3, HNRNPAB, HNRNPC, HNRNPD, HNRNPDL, HNRNPF, HNRNPH1, HNRNPH2, HNRNPH3, HNRNPK, HNRNPL, HNRNPM, HNRNPR, HNRNPU, HNRNPUL1, HNRNPUL2, HOMER1, HPRT1, HRAS, HSD17B4, HSP90AA1, HSP90AB1, HSP90B1, HSPA1B, HSPA1L, HSPA2, HSPA4, HSPA4L, HSPA5, HSPA8, HSPA9, HSPB1, HSPBP1, HSPD1, HSPH1, HUWE1, HYCC1, IARS1, ICAM1, IDE, IDH1, IDH2, IDI1, IFITM2, IFT25, IFT27, IGBP1, IGF1R, IGF2BP1, IGF2BP2, IGF2BP3, IGF2R, IGSF3, IGSF8, IL1RAP, ILDR2, ILF2, ILF3, ILK, ILKAP, IMPDH2, INPP4A, INPP5A, INPPL1, INSR, IPO4, IPO5, IPO7, IPO9, IQGAP1, IQGAP2, IQGAP3, IQSEC1, IRAK1, IRF3, IRGQ, IRS4, ISOC1, IST1, ITCH, ITGA1, ITGA2, ITGA3, ITGA4, ITGA5, ITGA6, ITGA7, ITGA9, ITGAV, ITGB1, ITGB5, ITM2C, ITPA, ITSN2, JAK1, JAM3, JPT1, JPT2, JUN, JUP, KARS1, KATNB1, KCTD12, KHDRBS1, KHNYN, KHSRP, KIAA0040, KIAA1614, KIAA1671, KIF23, KIF5B, KIF5C, KIRREL1, KLC1, KLC2, KLC3, KLC4, KLHL25, KLRG2, KPNA1, KPNA2, KPNA3, KPNA6, KPNB1, KPRP, KRAS, KYAT3, L3HYPDH, LAMTOR1, LAMTOR2, LAMTOR5, LANCL1, LANCL2, LAP3, LARS1, LASP1, LATS1, LCE2B, LCP1, LDHA, LDHB, LGALS1, LGALS3, LGALS3BP, LIMS1, LIN7A, LIN7C, LLGL1, LLGL2, LMNB1, LORICRIN, LPP, LRBA, LRRC1, LRRC40, LRRC47, LRRC57, LRSAM1, LSM12, LSM2, LSM3, LSM4, LSM5, LSM7, LSR, LTA4H, LTBP1, LUC7L2, LYN, LYPD1, LYPLA1, LYPLA2, LYPLAL1, LZIC, LZTFL1, MACF1, MAGED2, MAGOHB, MAN1A1, MAP1LC3A, MAP1S, MAP2K1, MAP2K2, MAP2K7, MAP3K7, MAP4K3, MAP4K4, MAP4K5, MAPK1, MAPK14, MAPK1IP1L, MAPK3, MAPKAPK3, MAPRE1, MAPRE2, MAPRE3, MARCKS, MARCKSL1, MARK2, MARK3, MARK4, MARS1, MAT2A, MAT2B, MATR3, MBLAC2, MCAM, MCM2, MCM3, MCM4, MCM5, MCM6, MCM7, MCRIP1, MCTS1, MDC1, MDH1, MDH2, MEAK7, MELTF, MEMO1, MERTK, MET, METAP1, METAP2, METTL1, MFAP2, MFGE8, MICA, MICALL1, MICALL2, MICB, MID1, MIEN1, MIF, MINK1, MITD1, MLF1, MMP15, MMS19, MOB1B, MOB4, MOV10, MOXD1, MPDZ, MPG, MPI, MPP1, MPP2, MPP7, MPST, MPZL1, MRE11, MRI1, MSH2, MSI2, MSN, MTA1, MTA2, MTAP, MTHFD1, MTMR1, MTOR, MTPN, MTR, MTREX, MVB12A, MVB12B, MVD, MXRA8, MYADM, MYG1, MYH10, MYH14, MYH9, MYL12B, MYL6, MYL6B, MYO10, MYO1B, MYO1C, MYO1D, MYO1E, MYO6, MZT2B, NAA10, NAA15, NAA50, NACA, NAE1, NAGK, NAMPT, NANS, NAP1L1, NAP1L4, NAPA, NAPG, NARS1, NASP, NAXE, NCAM1, NCBP1, NCDN, NCK1, NCK2, NCKAP1, NCKIPSD, NCR3LG1, NCS1, NCSTN, NDRG1, NDRG2, NDRG3, NECAP1, NECTIN2, NEDD1, NEDD8, NEO1, NF2, NGFR, NHERF1, NHERF2, NHLRC2, NHSL1, NHSL3, NIBAN1, NIBAN2, NID1, NID2, NIT1, NIT2, NLE1, NLN, NMD3, NME1, NME2, NMT1, NONO, NOTCH1, NOTCH2, NOTCH3, NPEPPS, NPLOC4, NPM1, NPTN, NRAS, NRBP1, NRDC, NRP2, NSF, NSFL1C, NT5C3B, NT5E, NTMT1, NTPCR, NTS, NUCLEOLIN, NUDC, NUDT16, NUDT16L1, NUDT21, NUDT4, NUDT5, NUFIP2, NUMB, NUMBL, NUP205, NUP43, NUP93, NUTF2, OCLN, OCRL, OGT, OLA1, OSBP, OSBPL11, OSTF1, OTUB1, OXSR1, P4HB, PA2G4, PABPC1, PABPC4, PABPN1, PACSIN2, PACSIN3, PAFAH1B1, PAFAH1B2, PAFAH1B3, PAICS, PAIP1, PAK1, PAK2, PAK4, PALLD, PALM, PALM2AKAP2, PALM3, PALS2, PANK4, PAPSS1, PARK7, PARP1, PARVA, PARVB, PBDC1, PCBP1, PCBP2, PCBP3, PCDH10, PCDH9, PCMT1, PCNA, PCOLCE2, PCYT2, PDAP1, PDCD10, PDCD5, PDCD6, PDCD6IP, PDE12, PDIA3, PDIA6, PDLIM1, PDLIM3, PDLIM5, PDLIM7, PDPK1, PDXK, PDXP, PEBP1, PEF1, PFAS, PFDN2, PFDN4, PFDN5, PFDN6, PFKL, PFKM, PFKP, PFN1, PFN2, PGAM1, PGD, PGK1, PGK2, PGLS, PGM1, PGM3, PGP, PHACTR4, PHETA1, PHGDH, PHLDA1, PHLDA2, PHLDA3, PHLDB1, PHPT1, PI4KA, PICALM, PIK3CA, PIK3CB, PIK3CD, PIK3R1, PIK3R2, PIK3R3, PIN1, PIN4, PIP4K2A, PIP4K2B, PIP4K2C, PIP5K1A, PIP5K1C, PIR, PITPNB, PKM, PKN1, PKN2, PKN3, PKP1, PKP2, PKP3, PKP4, PLAA, PLAUR, PLCB3, PLCD1, PLCD3, PLCG1, PLCG2, PLEC, PLEKHA1, PLEKHA7, PLEKHB2, PLEKHJ1, PLIN3, PLK1, PLOD1, PLP2, PLPP1, PLS1, PLS3, PLSCR1, PLSCR3, PLXNA1, PLXNA2, PLXNA3, PLXNB1, PLXNB2, PM20D2, PMPCB, PMVK, PNP, PNPO, PODXL2, POLR1C, PPA1, PPA2, PPAT, PPFIA1, PPIA, PPIB, PPIC, PPID, PPIH, PPIL1, PPM1A, PPM1B, PPM1F, PPM1G, PPME1, PPP1CA, PPP1CB, PPP1CC, PPP1R12A, PPP1R13B, PPP1R13L, PPP1R14B, PPP2CA, PPP2CB, PPP2R1A, PPP2R2A, PPP2R5D, PPP2R5E, PPP3CA, PPP5C, PPP6C, PPP6R3, PRAG1, PRDX1, PRDX2, PRDX5, PRDX6, PREP, PRKAA1, PRKAA2, PRKACA, PRKAG1, PRKAR1A, PRKAR2A, PRKAR2B, PRKCA, PRKCB, PRKCD, PRKCE, PRKCH, PRKCI, PRKCQ, PRKDC, PRMT1, PRMT3, PRMT5, PRNP, PROCR, PROSER2, PRPF19, PRPF4, PRPS1, PRPS2, PRPSAP1, PRPSAP2, PRRC2A, PRSS23, PSAT1, PSEN1, PSMA1, PSMA3, PSMA4, PSMA5, PSMA6, PSMA7, PSMB1, PSMB3, PSMB4, PSMC1, PSMC2, PSMC3, PSMC4, PSMC5, PSMC6, PSMD1, PSMD10, PSMD11, PSMD12, PSMD13, PSMD14, PSMD2, PSMD3, PSMD4, PSMD6, PSMD7, PSMD8, PSMD9, PSME3, PSMG1, PSMG2, PSPC1, PSTPIP2, PTBP1, PTGES3, PTGFRN, PTGR1, PTK2, PTK7, PTMA, PTP4A1, PTP4A2, PTPA, PTPN11, PTPN13, PTPN23, PTPN6, PTPRA, PTPRD, PTPRF, PTPRG, PTPRK, PVR, PXDN, PXN, PYCR3, PYGB, PYGL, QARS1, QDPR, QTRT1, RAB10, RAB11B, RAB12, RAB13, RAB14, RAB18, RAB1A, RAB1B, RAB21, RAB23, RAB2A, RAB2B, RAB31, RAB32, RAB33B, RAB34, RAB35, RAB3A, RAB3B, RAB3D, RAB3GAP2, RAB4A, RAB5A, RAB5B, RAB5C, RAB6A, RAB6B, RAB7A, RAB8A, RAB8B, RAB9A, RABGAP1, RABGGTA, RAC1, RAC2, RAC3, RACGAP1, RACK1, RAD23B, RAD50, RAE1, RAF1, RAI14, RALA, RALB, RAN, RANBP1, RANBP2, RANBP9, RANGAP1, RAP1A, RAP1B, RAP1GDS1, RAP2A, RAP2B, RAP2C, RAPGEF1, RAPH1, RARS1, RASA1, RASA2, RASAL2, RBBP4, RBBP7, RBMX, RBX1, RCC1, RCC2, RDX, RECQL, RELA, RELL1, REPS1, RFC2, RFC4, RFC5, RFTN1, RHEB, RHOA, RHOB, RHOBTB3, RHOC, RHOF, RHOG, RHOQ, RIC8A, RINL, RIPK1, RIPOR1, RIT1, RNF114, RNF126, RNF7, RNH1, RNPEP, RO60, ROBO1, ROCK1, ROCK2, ROR1, ROR2, RP2, RPA1, RPA2, RPA3, RPAP3, RPL10, RPL10A, RPL11, RPL12, RPL13, RPL13A, RPL14, RPL15, RPL17, RPL18, RPL18A, RPL19, RPL21, RPL22, RPL23, RPL24, RPL26, RPL27, RPL27A, RPL28, RPL3, RPL30, RPL31, RPL32, RPL35, RPL35A, RPL36, RPL37A, RPL38, RPL4, RPL5, RPL6, RPL7, RPL7A, RPL8, RPLP0, RPLP1, RPLP2, RPS10, RPS11, RPS12, RPS13, RPS14, RPS15, RPS15A, RPS16, RPS17, RPS18, RPS19, RPS2, RPS20, RPS21, RPS23, RPS24, RPS25, RPS26, RPS27, RPS27A, RPS27L, RPS3, RPS3A, RPS4X, RPS5, RPS6, RPS6KA1, RPS6KA3, RPS7, RPS8, RPS9, RPSA, RRAS, RRAS2, RRM1, RRM2, RRP9, RSU1, RTCA, RTCB, RTKN, RTKN2, RTN4, RTN4R, RTN4RL2, RTRAF, RUVBL1, RUVBL2, S100A10, S100A11, S100A14, S100A8, SAE1, SAMD4B, SAR1A, SAR1B, SARS1, SASH1, SBDS, SBF1, SCAMP1, SCAMP3, SCAMP4, SCARB1, SCFD1, SCRIB, SCRN1, SCYL1, SCYL2, SDC4, SDCBP, SDF4, SDK2, SEC13, SEC16A, SEC22B, SEC23A, SEC23B, SEC23IP, SEC24A, SEC24B, SEC24C, SEC24D, SEC31A, SEMA6A, SEPTIN11, SEPTIN2, SEPTIN6, SEPTIN7, SEPTIN8, SEPTIN9, SERBP1, SERINC1, SERINC3, SERINC5, SERPINB6, SERPINE2, SETD3, SF3A1, SF3A3, SF3B1, SF3B3, SF3B6, SFN, SFPQ, SGTA, SH2B1, SH2D5, SH3BGRL, SH3BP2, SH3D19, SH3GL1, SH3GL2, SH3GL3, SH3GLB1, SH3GLB2, SH3KBP1, SH3PXD2A, SH3PXD2B, SH3RF1, SH3RF3, SHANK2, SHB, SHC1, SHC2, SHC4, SHISA2, SHKBP1, SHMT1, SHMT2, SHOC2, SHPK, SHROOM1, SHROOM2, SHROOM3, SIRT2, SKIC2, SKIC3, SKIC8, SKP1, SLC12A2, SLC12A4, SLC12A7, SLC16A1, SLC16A10, SLC19A1, SLC1A4, SLC1A5, SLC23A2, SLC26A2, SLC29A1, SLC2A1, SLC30A1, SLC31A1, SLC39A10, SLC39A14, SLC39A6, SLC3A2, SLC43A1, SLC44A1, SLC44A2, SLC5A3, SLC5A6, SLC6A11, SLC6A3, SLC6A6, SLC6A8, SLC7A1, SLC7A5, SLC7A6, SLC9A1, SLITRK5, SLK, SMAD1, SMAD2, SMAD5, SMAP1, SMAP2, SMC2, SMIM1, SMPDL3B, SMS, SMU1, SMURF2, SNAP23, SNAP29, SNAP47, SNAP91, SNAPIN, SND1, SNF8, SNRNP200, SNRNP40, SNRNP70, SNRPA1, SNRPB, SNRPB2, SNRPD1, SNRPD2, SNRPD3, SNRPE, SNRPF, SNTB1, SNTB2, SNU13, SNX1, SNX12, SNX17, SNX18, SNX2, SNX27, SNX3, SNX4, SNX5, SNX6, SNX9, SOD1, SORBS2, SORD, SOS1, SOS2, SPAG9, SPART, SPAST, SPRR1A, SPRR1B, SPRR2E, SPRY2, SPTBN1, SRC, SRGAP1, SRGAP2, SRI, SRM, SRP14, SRP54, SRP68, SRP72, SRP9, SRPK1, SRRT, SRSF1, SRSF9, SSB, SSBP1, SSNA1, SSRP1, ST13, STAM, STAM2, STAMBP, STAT1, STAT3, STAT5B, STEAP2, STEAP3, STIP1, STK10, STK24, STK25, STK26, STK3, STK38, STK38L, STK4, STMN1, STOM, STRAP, STRN, STRN3, STRN4, STUB1, STX10, STX11, STX12, STX3, STX4, STX6, STX7, STX8, STXBP1, STXBP2, STXBP3, STXBP6, SUB1, SUGT1, SULT1A1, SUMO1, SUPT5H, SUSD5, SVIP, SWAP70, SYAP1, SYNCRIP, SYNGR2, SYNJ1, SYNJ2, TAB1, TAB2, TAF15, TAGLN2, TALDO1, TAOK1, TAOK2, TAOK3, TARS1, TATDN1, TAX1BP3, TBC1D10A, TBC1D10B, TBC1D13, TBC1D24, TBCA, TBCB, TBCD, TBCE, TCAF1, TCP1, TEC, TENM3, TES, TFG, TFRC, TGFBR1, TGOLN2, THBS2, THOC3, TIAL1, TIGAR, TIMM50, TIPIN, TIPRL, TK1, TKFC, TKT, TLE1, TLE3, TLN1, TLN2, TM9SF2, TMEM237, TMOD3, TMSB10, TMSB4X, TNFRSF10B, TNIK, TNIP1, TNK2, TNPO1, TNPO2, TNPO3, TNS1, TNS3, TOLLIP, TOM1L1, TOMM34, TOMM70, TP53BP2, TPBG, TPD52, TPD52L1, TPD52L2, TPI1, TPM3, TPM4, TPP2, TPT1, TRAF4, TRAPPC3, TRAPPC5, TRIM28, TRIM71, TRIP12, TRIP13, TRIP6, TRMT112, TSG101, TSLIG3A, TSLIG3B, TSPAN14, TSPAN15, TSPAN33, TSPAN5, TSPAN6, TSPAN7, TSPAN9, TTC1, TTC4, TTC7B, TTK, TTLL12, TTYH2, TUBA1A, TUBA1C, TUBA4A, TUBAL3, TUBB, TUBB2A, TUBB2B, TUBB3, TUBB4A, TUBB4B, TUBB6, TUBG1, TUBGCP2, TUBGCP3, TWF1, TWF2, TXN, TXNDC17, TXNDC9, TXNL1, TYK2, U2AF2, UACA, UAP1, UBA1, UBA2, UBA3, UBA6, UBAP2L, UBASH3B, UBE2D3, UBE2I, UBE2K, UBE2M, UBE2N, UBE2O, UBE2V1, UBE2V2, UBE2Z, UBE3C, UBL3, UBQLN1, UBQLN2, UBR4, UBTD1, UBTD2, UBXN1, UCHL1, UCHL3, UCHL5, UFD1, ULBP1, ULBP2, ULBP3, ULK3, UMAD1, UMPS, UNC45A, UPF1, UROD, USO1, USP10, USP14, USP15, USP5, USP53, USP7, USP8, USP9X, USP9Y, UTRN, VAMP2, VAMP3, VAMP8, VANGL1, VARS1, VASP, VAT1, VAV2, VAV3, VBP1, VCL, VCP, VIM, VPS25, VPS26A, VPS26B, VPS28, VPS29, VPS33A, VPS35, VPS36, VPS37A, VPS37B, VPS37C, VPS37D, VPS45, VPS4A, VPS4B, VPS53, VTA1, WARS1, WASF1, WASF2, WASF3, WASL, WBP2, WDFY1, WDR1, WDR12, WDR45B, WDR48, WDR6, WDR77, WDR82, WIPF1, WIPF2, WWP1, XPNPEP1, XPO1, XPO5, XPO7, XPOT, XRCC5, XRCC6, XRN1, YARS1, YBX1, YBX3, YES1, YKT6, YLPM1, YTHDF2, YWHAB, YWHAE, YWHAG, YWHAH, YWHAQ, YWHAZ, ZC3HAV1, ZDHHC18, ZDHHC5, ZDHHC8, ZFYVE19, ZNF598, ZPR1, ZW10, ZYX
Column: pnas.2424678122.sd01.xls-4TM_vs_SEEdegust-Gene_Names_primary

Paper: PMC12167996 (part 1 of 2)
